Paper: PMC8379183 (part 3 of 7)
Source: Rummagene, which extracts columns of genes from supplementary tables. Genes are given as human symbols even where the study used another organism, and not in the table's order.

Column: 41467_2021_25326_MOESM11_ESM.xlsx-Lost_in_siSALL4-Unnamed_14
Caption: in general. Since HDACs catalyze deacetylation of histones and, consequently, transcriptional repression of target genes5**8**  Supplementary Data 8
Genes (2391): PEBP1, RSU1, GOLGA4, NSMCE2, WHRN, VGLL4, C2CD4A, PEX2, ADGRB1, WDR25, SNX25, IST1, DTNBP1, EPHA3, SEMA6C, RHEB, FAXC, DYNLL1, KDR, APBA2, NAV2, PIEZO1, JMJD1C, TPK1, CADPS, CAPN3, KIAA1586, CSNK1A1, ZAR1, USP48, STARD9, GYG1, OR4M2, ODAM, TIAM2, PPP1R42, PTGER4, CDC14A, MOGAT1, PTPRO, IFNK, ZC3H12C, TMEM184C, LRIG1, CASQ2, ASB17, PRKAR1A, NRXN1, CEACAM8, ADCK1, SDK1, USP34, MAP3K9, UBQLN1, COL14A1, GRIP1, CYP26A1, ANKRD61, DOK4, GREB1L, CNTN3, ASB9, SERPIND1, PIRT, ADO, APLP2, GPR180, SERPINB9, SPOCK2, ADAM12, GRSF1, HGFAC, LUC7L2, TEKT3, SYNPR, GLS, LARGE2, NDUFAF6, PLXNA1, CFAP251, GTF2I, ITGA6, RBBP7, LEF1, SLC7A11, YAE1, RASGEF1A, METTL13, ANGPTL4, KLHL8, MOB3B, AHCYL1, C17orf58, USP24, MLH1, FGFBP3, SHOC1, CHD9, ABR, SCRN1, RAB3IL1, MAML3, DTNB, PIP4P2, NADK, SLC6A17, PFKFB3, TBC1D31, GBE1, TMEM14C, TIPARP, AFF1, PHF20L1, SALL1, SCYL3, SIAH1, CFAP410, GPR155, RMI2, LRP12, SUFU, MEX3C, LKAAEAR1, KAZN, DLGAP1, ARNT, SLC25A26, ZNF782, ADAMTSL3, RUNX3, INSL6, GDAP2, PDYN, KANSL3, MAST4, DUSP21, CXCL6, PPP1CB, IL1RAP, CSRNP1, KLHL25, PTPN13, RAP1GAP2, DHX34, AP4E1, CHMP4B, TAS2R19, RNF34, DHRS11, SEMA6D, NDUFB4, OR4A15, MRPS33, LYPLAL1, DAPK1, CD248, MATN4, GPAT3, LYRM2, PHLDB2, CYB5A, MMP16, PSMD5, MOSMO, CAMTA1, GPD1L, TMEFF1, KCNV2, CBLL2, MROH8, GRM5, RERE, PCDH7, UBR5, FAM180A, SSBP2, SPIRE1, GOLPH3, CCL28, NFIB, MRPS27, RAD9B, CHD1, ITPK1, PRKDC, TMC1, TMEM165, CHMP2B, SLC35E1, TJP1, LDLRAD4, NT5DC2, CCDC179, MED9, TSPYL6, B3GALT2, DAPK2, EPS15L1, TUBA8, OTUD1, CYTH3, PTPRU, VPS36, PRPF39, SFRP5, PHACTR3, SLC1A4, GFRA1, TMEM164, MAPK1IP1L, ACAN, RUMY3, GRK5, BNC2, ABCC3, PLIN3, TARS2, NAV3, NUP153, ZNF608, SPATA31D1, ABLIM3, TBC1D2B, SH2B3, RPS29, SLC47A1, PLEKHS1, DNAJB13, HSPB1, TBC1D14, APLNR, CCDC33, MECOM, PUM3, CCNJ, FKBP11, CPEB2, ITGB5, MINDY3, CD200, CREM, XDH, ZNF217, PDE4DIP, GSR, INSIG1, PDLIM3, NRP1, ZNF572, VIRMA, SERPINE3, MEF2D, KIAA2013, DPP4, ATP6V0E2, SEC14L1, SLC6A15, SHMT1, ASXL1, SGCD, SCGB1D2, ASPNAT, RAP1B, SNTB1, CEP63, PSEN2, TES, RTTN, RCL1, HTRA4, CAPN12, SYNE2, SMAD9, MACROD2, YY2, CTPS2, POGZ, CFHR4, STAT2, ASAP1, MCU, NARF, SPAG9, COL2A1, UBXN2B, CWC22, PTN, PDSS2, THEMIS2, CCNE2, DPYS, GDPD5, SETD5, DCN, VEGFC, NTM, ULK4, ZBTB3, FMNL2, BRI3, MAMLD1, VAV3, VGLL3, LIX1L, RNF175, CHML, KIF5C, HAS3, RFPL2, SLC35F1, CD96, TCF12, KCNIP2, RAMP3, TFAP2D, WDR4, NEK6, KDM1B, CSPG5, RERG, PTPN1, OSTM1, SLC26A7, DAPL1, TRAF1, DCAF4L2, OPN1LW, CLXN, BHLHE40, NRAS, SLC39A10, PDK4, GBF1, BTLA, DEPTOR, SIGLEC9, CSGALNACT1, TCHHL1, MRPS28, FAF2, GRAP2, RASEF, AKAP13, ABCB8, AHCTF1, TCOF1, DDIT4L, MANBA, FAR1, GRIK2, KLHL38, ALCAM, ENAH, TSEN15, RPS16, PPP1R9A, PCARE, XPNPEP1, FARS2, MOXD1, MTMR11, MYO18B, AKT2, PDE3A, TMEM268, STRIT1, STAU2, ITPRIPL2, DCAF8L1, BBX, ARL4A, IQGAP1, TMC7, NEDD9, BICD2, UGT8, RAB7A, EFNA1, PARD3, FBXO5, LRRC43, SLC16A7, CDC50A, PFKL, PLEKHF2, P4HA3, SLC35D1, NUP93, GRB14, PRKCH, PRSS48, TGFBI, MMP7, SLC13A3, MBL2, CCN3, ADAM17, LTV1, UBE2E1, CNPY1, VPS28, CHCT1, CHRNB3, FOXB2, RNF216, SOX6, SEMA3C, HDDC2, SSPN, LYPLA1, TEX2, ASPH, EDEM3, GTF2H5, NRSN2, TEKT5, TAOK3, CPXM2, MACF1, GON4L, INPP5B, CISH, RPP14, ANKRD28, ARHGEF3, EPC1, KIF5B, GJA1, PHF19, NIPBL, PIK3R1, PRELID2, MPDZ, NTAN1, UBASH3B, SLC25A13, VCL, LAMC1, HLF, PAK1, ADGRL4, SIRPA, PLPPR4, IER3, COL8A1, LRRFIP2, DNAJC6, ZNF280D, CPEB3, CCNB1, TBL1XR1, ATE1, CST3, ARMH3, PLIN4, ZNF644, PTTG2, SPDYA, DESI2, ASB4, HOXC5, DRD3, SQLE, AKAP10, DAAM2, CIMIP6, TSPAN5, DCDC1, RHOB, UBL4B, C9orf153, OTOR, POLD3, PXDN, KMT2C, THAP12, PDSS1, PHYHIP, SCIN, ODR4, MUTYH, SP3, ITGB6, TOM1, PITPNC1, DMD, SQOR, ADAR, RALYL, MME, ENOX2, NKAIN2, FLRT1, LRP2, MYH7B, SAFB, ZNF292, DCLRE1A, NR1D2, TARS1, EPG5, NCKAP5, PLEKHM3, TLE3, PLEKHA8, NDUFAB1, NACA, GNL2, PPP6R3, FTL, EDNRB, BEX4, TULP4, UBE2U, LRCH1, SPOCK3, AMZ2, SLC2A14, BLTP2, NHEJ1, ENPP5, LAMA1, TSPAN1, UBE2W, ITPKB, SRGAP1, BCL6, IGSF3, ANK2, SPCS3, TERF1, SLC23A2, ELP2, GNAI1, LDHC, GPR83, ITFG2, TENT5C, AMOT, EZH2, ANAPC11, CA1, PPM1H, FER1L6, RMC1, PTPRB, NUGGC, INSYN1, GDPD4, ADAM19, RNF2, FZD6, EYA1, LBR, GRK2, ANLN, BET1, STMP1, RLF, YTHDF3, DENND4A, IGSF8, CD8A, KLF9, TRIML1, RRAS2, MSRB1, AMN1, TAPT1, FRS2, EIF3L, CDC23, SCMH1, HUS1B, LRIG3, ARL4C, INTS4, ORM2, SDCBP, ARRB1, SSR1, PREP, VCX, KIF13A, GPC5, TACR1, TBKBP1, FAT2, MYBL1, SYT2, MDN1, PCLO, SLC19A2, PHLPP1, ABI3BP, TGFBR1, STK40, FBXL20, ANTXRL, SLC6A8, SPP1, SKA1, FRYL, FAM53A, SLN, TANC2, CDYL, FAM50B, SGMS2, ABI1, IDO2, GNAQ, ITSN2, A2ML1, CLDN10, MRPL16, BNIP5, KLF13, PTCHD4, PEMT, TRIM33, SLC41A2, S100A2, POC5, NYNRIN, ILRUN, RAD1, HTR2A, BANP, RBM33, TMEM260, ALPK1, SWAP70, MRPS14, KPNA3, CPB2, RPL10L, TACC1, GPBAR1, VPS35L, LONRF2, AKT3, NCOA2, EN2, TMEM158, ZNF296, EBLN2, APOA1, FAM124A, LRPPRC, ASB11, NRP2, CLDN24, HIVEP1, CAMKK2, SASH1, LGALS3BP, CDS2, IPO5, IBTK, FGG, KCNMA1, EOGT, EDN2, DAB2, GIT2, REV1, MTBP, ADGRV1, HSDL2, AK2, NSRP1, DLD, MMRN2, GAB2, PPM1B, CD36, TRIB2, FYB1, KBTBD8, MN1, SLCO5A1, FOXK2, INO80D, WIPF1, ADGRL2, SCCPDH, COIL, ABTB1, ATXN7, INSM2, RELT, GPNMB, HUS1, VPS37B, TIGD7, CELSR1, ECEL1, PCYT1B, STK3, APOOL, SDK2, CAP2, RPS3, SPRED2, MESD, MFAP2, MS4A7, SETMAR, GSTO2, RAB12, AGGF1, CCNI, SNAI2, ZCCHC14, SIPA1L1, MRPL13, DSCC1, MGST2, FAM217A, ENDOD1, THADA, CMAS, SLC44A1, NDUFA5, ZNF462, CYTH1, DUSP16, WDR26, MORC4, RGS16, ZFP57, SERBP1, DCBLD2, CABCOCO1, MATN2, PPFIA1, SCGN, ARMC3, TAX1BP1, TNIK, DPP10, ANXA4, IFFO1, DYNLT1, ZC3HC1, CAPZB, PLCB4, ZNF358, LIMK2, CCDC14, XRCC2, TSPAN15, SLC22A23, EYA4, CYB561, ZFYVE1, CTNND1, FOXO3, PMEL, RELL1, ZNF680, MORN5, ABCG2, SERTAD2, ROR1, TCP11L1, ADORA2B, PNPLA7, RGS1, BTBD8, POU1F1, ZRANB3, VPS50, GRAMD4, CAMK2A, HPS1, EXTL1, SLC25A40, RNF182, NAALADL2, ARL13B, FAM91A1, NCMAP, UBA52, ABCA8, NR2F2, LGI3, CALD1, MYPN, FAM9C, ABCC1, PLIN2, LRGUK, CIT, ARHGAP22, RIPK1, NPC1, BANK1, MSRB2, NCOA7, CSRNP3, NACC2, TMEM17, RBM15, JARID2, CTSD, LYRM4, WWP1, PCDH18, ALX4, HBP1, RALGPS2, DAZL, SIM1, CNN3, RC3H1, PSAT1, EDIL3, ELOA, OR11A1, KANK3, CTRC, DOCK5, FREM3, EME1, PGLS, INCENP, TYR, RANBP9, XRN1, ABHD6, RP2, PPM1E, CDH23, PTPRG, PAFAH1B1, PPA1, SLC29A3, WEE1, PAPPA2, GADD45B, MXI1, ATG7, DLGAP4, ESRP1, ZFYVE26, LRRC55, IFT81, PALM2AKAP2, PTPRC, KYNU, CD83, CSF1R, CHAC2, CNOT12, RGMB, PHGDH, SERPINH1, DIPK1A, TMEM263, ZFX, PTP4A1, LIPC, DAD1, FGGY, CS, AHR, ZFR, PRCC, LGALS3, SAT1, NDUFAF8, PEX10, PON2, GTF2IRD1, HECTD1, KCNJ2, EFL1, SMS, KLHL13, BAIAP2L1, ARHGAP21, SOX5, SELENOF, ROBO1, TNRC18, TRIP12, CENPC, POLQ, DET1, NOAZFP, TRIQK, PSPH, POMK, SINHCAF, LSMEM1, ZNF385B, C1orf105, INTS3, SLITRK6, ST6GALNAC3, SSBP3, TSC22D1, RNF125, ANKRD30A, BEND3, KANSL1, PC, ACKR4, CNTNAP4, GUCY1A1, IFNGR2, SHCBP1, SNCA, LCOR, ZNF780A, RNF112, DAAM1, AMHR2, CDK5RAP2, GALNT2, AMD1, RPRD1B, FOXN4, SYT1, DPYSL3, PIGM, OR5AK2, DDX1, FGF1, GLRA1, OLFM4, RHEX, ERAP2, MMP2, MICAL3, PLGRKT, BICD1, HK1, ZFAND3, TET1, SRPK2, TP53INP1, DNAJB6, MS4A4A, ADRA2A, SEMA3A, SPRY3, SUGCT, SOX4, AHCY, BUD13, NCAM1, SYNPO, GPAM, BLOC1S2, GGACT, ZBTB2, AFDN, H1-10, PLEKHA7, EGFLAM, RASGRF1, CD28, PHF14, NUP35, TRAPPC9, RPS27A, ATP8B1, FBXO42, GABBR1, WFS1, CEP43, PDP1, EPYC, DCLK1, CSNK1E, AZIN1, GSG1L, SVIL, SESTD1, TRIM24, MITF, SLC26A4, NCALD, NKPD1, GPC3, GPR18, GBA3, TMEM38B, CA13, ZNF184, EIF4A3, FAM168A, NUFIP2, MGAT5B, BCL2A1, TRIM36, MTDH, NPFFR2, TTC39A, AP1S2, WASF2, TGIF2LX, LRATD2, SLC46A3, TBK1, CLIP1, SDHAF3, ARHGAP18, KATNIP, NET1, PDE7B, FAT1, CCL27, EPC2, PRDX4, KCTD15, TOMM34, ANKS1B, LDB2, DNMT3A, DOCK2, RABGEF1, LMAN1L, ADGRB2, SPON1, C8orf88, TMPPE, FRMD4B, SLC45A3, PTPN23, SFMBT1, ALDH1B1, PABPC4L, HTT, DIP2B, LIFR, TOP1, NHLRC3, ITGB1BP1, CUL3, MYOF, ZNF395, TPD52, TAF2, SH2D4B, PRAG1, RHD, SH3KBP1, UBR3, TMEM94, OC90, SELENOT, ZFP36L1, ARHGEF17, SLC9A8, SHROOM3, BTG3, DCP2, PIK3CB, SCARB1, EIF3E, PRDM14, PANK1, PLXNA2, NOX3, CYP7B1, NFE2L1, IMPG2, SFRP1, GADL1, UBE2H, RNFT2, CRTAM, TASOR, C1GALT1C1, CPSF6, ITPRIP, OR4B1, HTR1B, FCHSD2, EMP2, H2AC14, MAPK4, SMPD2, ARHGEF5, NDUFB9, RBM4, CITED1, GPR3, FRMD6, NINJ2, ANXA7, P3H3, RBM20, NIBAN2, PGRMC2, MCTP1, GPRC5B, TMEM60, SRPK1, KIAA0586, RTN2, COMMD7, HHAT, IKBKB, HS2ST1, CUX1, OCA2, TWIST1, OXR1, COMTD1, ABCB4, TERF2IP, TRIM8, CPB1, ITPR1, PITX2, PCCA, CHCHD3, SIPA1L2, LRRC39, EPB41L2, MVB12B, IPO7, S1PR1, EXOC6B, MRTFA, CAMSAP1, TMEM150B, SACS, RETREG1, CELA1, ETV6, PSTK, REEP1, NRG1, AZI2, SMIM20, CNTN1, ZBTB17, FARP2, IMP3, AGR3, MFSD11, MAGED1, ADTRP, YKT6, ACTBL2, COX6C, LHX1, IFRD2, DCK, PIK3CG, ZC3H4, ZHX1-C8orf76, KLHDC8A, CHMP5, CYP7A1, SCFD2, GNGT1, PLEKHH1, MPG, PDE4D, SH3GL2, SF3B4, TUBB1, HPF1, TRIB1, STK10, PLCXD3, SNX13, SCAF4, RASL10B, ZNF706, INTS8, CD58, HECTD4, NT5C3A, SMARCB1, SELENON, CCDC13, LARP4B, C6, UBE2F, CCDC34, MICU2, OPRK1, UGT2B11, PCBD1, PPFIBP1, RTN4R, RBPJ, RANBP3L, PHF7, BPHL, WIPF3, WDR45B, EEFSEC, PTPN12, PPDPFL, POLA2, TMEM45A, TNFAIP1, IFITM3, RTL9, TOPORS, PATL1, VRK2, GMDS, YJU2B, KTN1, RHOV, SPATS2L, CEP57, ATP5PF, RFT1, NDUFV2, RASGRP3, KCNH1, NDE1, TBC1D5, CGGBP1, LYRM1, FHDC1, MAP2, PTPRJ, CARD14, NR4A1, RFX3, MRO, RIC1, CRISPLD1, KLF15, CD47, RXRG, UBE2E3, TMEM212, BACE2, RNF213, RESF1, AKIRIN2, ABCB6, PSD3, NHSL3, TTC39C, PTPRR, LYPD1, GPR84, TRIM62, GPR34, MOB1B, IPMK, RCN1, HPS4, DAB2IP, CDH2, TUBD1, FAM13C, MTFR1, KMT2E, TBC1D1, YIPF6, AASDH, GSK3B, SMIM18, TBC1D9B, SH2D4A, EMC2, KCNJ12, PLA2G4A, SUSD6, SOCS2, CDH17, MAP3K1, PROK2, RHOF, ATXN10, STRN, CLIP2, RPL38, MYO18A, PAPPA, NPHP3, UNC5CL, NQO1, ETS1, IKZF2, VPS45, UBE2J1, DYNC2LI1, NFATC3, SLC34A2, RGS18, PAK3, TSN, GALK2, IP6K2, N4BP1, TLR4, CYP51A1, CARMIL1, WDSUB1, EEIG2, SENP8, LINGO2, SLC27A3, UBLCP1, SBF2, DCSTAMP, RUNX1, GRIA4, SLC38A11, SYCP3, MCM10, PLB1, VPS41, GJA5, MATCAP2, TEAD1, LCP2, BCAS3, ARHGEF35, SNAPC1, MCTP2, POLR1D, DUSP10, CLEC2D, CDC45, RNF122, PRDM1, PRKAG3, SLC13A1, NBEAL1, KRTAP2-2, PAG1, SMARCA2, BMAL1, DNAJC1, SNX24, ABI2, MMP15, MTSS1, ACOT6, API5, GIT1, PCED1B, NUBPL, CD5, SNX19, SLC2A9, EGLN2, UBE2L3, ATP2A2, FBXO34, ALDH1L2, FOXN3, HRH4, C1QTNF1, EGR2, PDCD6IP, RAD51AP1, FGF12, GLI3, MERTK, MTR, MCM5, SMIM29, SYT4, TSPYL5, HES1, TYRP1, CACNA2D3, ATP6V0A4, TOB1, DROSHA, CNNM1, EIF3H, HECA, KLHL14, MYO5A, ZBTB35, ZNF438, TXK, FOXP2, ELF2, ZNF281, MTFR2, SEC23A, SRA1, FBXO7, SULT2B1, PTPN4, KIF16B, IRF2BPL, WDR41, LRRIQ1, PKDCC, PSORS1C2, PPP1R21, BTAF1, UBP1, TNS3, PLA2G6, ARNT2, SAMD4A, GPRASP2, TENT5A, MTTP, COL1A2, RAB3GAP2, GPR143, KCNIP4, CFAP126, TNIP1, CNOT2, HAS2, C6orf58, SEMA4A, EFNA5, ENTREP1, RNF217, TOM1L2, BCL7B, ZC3H11D, PDE8A, AMT, MYCBP2, QKI, HHEX, BCL9, SLC25A36, FGF7, EPS8, HPGD, APC, PFDN1, CDIP1, USP54, ARMC10, ZMYM2, MMRN1, RNLS, SSH1, HPS3, PRR14L, VAV2, MCM4, RIPK4, OSMR, FHL1, TBCD, ELP6, RBFOX2, LMNTD1, FABP5, POTEB3, DGKI, TMEM72, CYP26C1, FAM178B, ZNF800, GPR161, PICALM, BOD1, PLEKHA2, TMEM68, COL16A1, BASP1, SDC4, VILL, HUNK, DEPP1, DHX40, CAND2, SESN3, FICD, ACOT7, KIF24, OSBPL8, MAP3K4, PCDH1, HP1BP3, FAM219A, COL21A1, GMPR, DGCR6L, STT3B, CLCN3, KDM2A, TUT1, PLSCR1, WDR1, STON1-GTF2A1L, ZMIZ1, PLCL2, ZBTB18, MELTF, CHP1, BAG3, FUS, PIP4K2A, ORC1, XYLT1, ALKBH8, CAP1, SPPL3, PARN, KAT2B, XRCC5, UGT2B7, DTX1, PLXNB1, CDH6, MFHAS1, CWC15, BLTP3B, TESC, PRPF3, USP35, PPP1R12B, TEX47, TMEM120B, RFX8, FHL2, DCC, CRIM1, FADS2, PITPNB, SIL1, FAM168B, SPAG17, ACSL1, AOPEP, UBE2V1, PUM1, CNST, PI16, SLC2A8, FASTKD5, PPP1R12A, ACTR3B, ATOX1, SLC2A11, ANGPTL1, GSDME, PCGF5, GALE, EPN2, NUDT12, CCDC12, BHLHE41, EML6, CFAP20DC, TEX264, CREBBP, ADAMTS1, OR14I1, TENM3, TASP1, RNASE1, LITAF, GHR, CHST12, PRKCE, PDE6H, DYDC2, GSTO1, KIF21B, FNDC3A, BPTF, NHLRC4, MCFD2, SLC1A3, TRAPPC8, PDE4B, IL23R, ERC2, STK24, CXCL13, IDS, CENPL, LETM2, EEA1, ST3GAL6, NOS1AP, AGO2, TMPRSS2, MACIR, ATF1, CLDN2, NECTIN4, MR1, GFOD1, STAMBPL1, RASSF6, SYTL3, EMCN, ANXA13, ATPAF2, AGO4, ACSM6, MAPKAP1, RP1, RCAN2, TMX1, PTBP3, NCOR1, RAB38, ARSF, HMGB1, IRF4, TRMT11, PPP2R2A, AHDC1, TBX1, ADCY2, PABPC1, RLN1, CARHSP1, POMT2, RAF1, AKAP19, CALM1, KCNS3, IFFO2, DDX25, PAK4, HPS5, MYRIP, AFG2A, TANC1, MET, RBMS1, IKBKE, TRPM3, PGM1, SLC24A5, ABCC4, FSD1L, CD99L2, NSUN5, RAB2A, CAST, SLC7A8, FCGR2A, PPARGC1A, OXNAD1, IL36R, DIPK1B, KIAA1217, FRMD3, UBAP1L, P2RY6, SSUH2, TRIM2, PHOX2A, CLCN4, RAP1GAP, LIMS1, FOXJ1, ENOX1, E2F7, MINAR1, PPM1A, FOXP1, MOCS2, GIPC1, ENTHD1, ST6GAL1, CHRNA9, IRF2BP2, PP2D1, PSG2, NHSL1, MTX2, CITED2, DISP1, NT5DC3, DHX32, TPM4, KCNIP3, CNTN6, BBS10, ZFPM2, CTNNB1, HCK, HSPA9, ZRANB1, FGFBP2, PIPOX, SLC37A3, FAM78B, ATXN1, CDON, XRRA1, EMID1, TBX3, NUDCD1, C7orf25, NLK, FRG1, GPR137B, DYNC1LI1, COX7A2L, MCUR1, CELF2, USP6NL, IRS2, NR5A1, APH1B, FMN1, LAPTM5, DUT, AKNA, TRPS1, CNOT11, TAB3, PPP3CB, ZNF524, DDX18, TMEM170B, LRRN4CL, IGFBP5, IPCEF1, APBB1, SMAD3, PAX2, SH3BP5, MGAT5, RICTOR, GLI2, RET, RPP40, ZDHHC16, NPAS3, C1orf21, NFE2L3, PES1, LRRC30, SPON2, BTBD3, RANBP6, DNAH5, FAM133B, HECTD2, ZMYM4, CCSER1, COMMD9, CCNT1, FBXO15, STING1, LIN54, KCNE4, UNC93B1, FGF5, RPIA, IPPK, STC1, STMND1, PLEK2, GIGYF2, MTCL1, RPS9, TEX10, DUSP14, TM9SF2, C5orf24, CDAN1, PIM1, LATS2, TTYH2, OR2V2, TGFA, TPD52L1, SFXN1, VPS53, CDCP1, SLC20A1, ACER3, TRAPPC3L, SGK3, ARFGEF1, YES1, COBLL1, KCMF1, BMX, SPRY1, PRTG, NFX1, WDR17, HSPH1, CST5, ACVR1, MAK16, GSN, IFITM10, SREK1, SETX, MAP7, MTFP1, CDKAL1, UBL3, NTAQ1, ADGRE5, ZC3HAV1, FZD9, SREBF2, APP, RIN3, USPL1, RAI14, MIMS2, FAM47B, MS4A13, LRRN3, GPATCH2, VXN, CDK5R1, CDK5RAP3, RNF38, EHMT1, KIF11, KCTD3, RIMS2, CNIH3, GLI4, PAPSS2, OAS2, NT5E, SUCLG2, PPP2R1B, CFAP58, ZNF860, ANK1, CEP128, SELENOP, NAIF1, CLDN14, MTUS1, MAPK8, QTMAN, TMTC2, RASSF8, SHOC2, LYZL1, PTPRD, METTL2B, SACM1L, SFXN5, ETV1, CACNA1D, UGGT1, BRMS1L, GUCY1A2, DNAJC10, SLC16A5, LPIN1, PDLIM4, WASL, ABLIM1, UNC5C, HHLA1, MMP20, TBC1D30, WDR5B, SLC39A14, DCUN1D2, CTXN3, ENTPD3, KLHL2, STAG1, PDGFRA, RABGGTA, TEX46, CMTM6, SEMA6A, VPS13B, ZWINT, EVA1A, NCK2, BMP4, NR3C1, KIAA1549L, PSD2, PRDM5, DNAI2, CLASP2, MYO10, ADAM29, KCTD6, DLG1, PPP1R37, GYPC, TSLIG3B, SPEF2, SCN7A, G2E3, C10orf90, PSMC1, KLHL31, DGKZ, ZBTB7A, MCHR1, TKTL1, HDAC9, S100A6, ARID5B, ALOX5AP, ELF1, PEX11B, DIXDC1, ABCA13, CEP85, CTTNBP2NL, LSM4, SAMD11, KIF26B, RUFY3, SIX4, STUB1, LTBP4, CTTNBP2, PSMG4, NR1I2, TK2, ITGB1, CADM2, ZNF804B, HAUS8, AHRR, DPYSL2, PIGK, AGTR1, ZFAND5, MPZL1, BDH1, STRIP2, EGFL6, RIMS1, POU5F1, ACTN1, ADSS2, ORMDL1, CHSY1, RREB1, RAB28, SCG2, APBB2, RNASE3, ATOH7, ARSG, CBLN1, METAP1D, GALNT10, TECTB, MYB, KDM6A, TF, C11orf96, HACE1, TCIM, CCDC91, NEDD4L, NREP, UTP25, TIMP3, TPST1, PGS1, SPTBN1, CLINT1, PIK3IP1, OXER1, SOX7, CNBD1, NFKBIZ, ZNF704, SLC39A6, SMYD3, LRRC4C, CACNA2D1, GRAMD2A, XKR3, AVL9, SIK3, ATP6V1H, SLC38A8, CYRIB, UNC80, SPHK1, DENND1A, MAP4K3, SLC4A4, CLEC16A, SLC44A5, SPOP, GHSR, DPP6, YPEL2, KLF10, SMC3, STAT5B, OSTC, ORC4, ZMAT4, GAD2, ACSBG2, ME3, TARBP1, FOXC1, ELMOD2, FMR1, PARD3B, HAAO, LARS2, ANKRD46, DHX9, SLAIN2, FLNB, DUSP22, MYL4, CTSL, E2F3, ANO10, JADE2, PKNOX2, GCNT2, HEY1, MAL, KIF20B, DCAF17, LMO1, C2orf69, RPTOR, MRPS30, CABYR, CELA3A, OR2J3, NIPAL4, CAVIN1, TFAP2E, CCL17, NFIA, B3GNT6, MICAL2, CHAC1, SYNM, MAD1L1, CTIF, STXBP1, TFCP2L1, CBLL1, SLC25A44, SCIMP, HNRNPLL, FIGNL1, ASAP2, RND3, MAL2, DDB2, DOCK10, ZNF532, PLEKHG1, IRF5, FAM131A, FEM1C, CCDC93, EQTN, TMT1A, BTN3A3, MAPKAPK2, SNX3, MAFK, ERI2, RTKN2, TMEM178B, PRDM2, GRAMD1B, RARB, ATAD2, RGL1, CHSY3, SIRT5, CBLB, SLC25A4, TNFAIP8, PARP8, ORAI2, C8orf48, PTPRZ1, CUL1, SPIDR, BCAR3, EPB41L3, BUB3, RAD54L, SEPTIN10, TMEM181, SND1, HAPLN1, PTK2, TPGS2, COL25A1, PPTC7, BORCS5, CDK15, FYN, TRPA1, PPARGC1B, RRP15, SERPINE2, MPHOSPH8, SLAMF1, TMED3, INSYN2A, ARHGAP32, CPNE5, UBE2L6, TMEM161B, NRIP1, ZBTB10, HDAC8, DNAH14, PPP4R3B, GAPVD1, NFATC2, IGFBP7, TCEA3, SH3BP4, SORBS1, CDKL4, RNF19A, NLGN1, PMVK, HSD17B14, MLLT10, TRPM1, MANEA, ERO1A, RAD54L2, WDR45, POMGNT1, SMAD2, SNTB2, GATAD2B, OPCML, BMP15, DIO1, AGTRAP, SNX9, GRM3, PI4KA, GPR153, PXN, LAMP3, MAT1A, S100A10, METTL9, CLPB, SHQ1, FNDC3B, ARHGAP28, ZNF518B, SMG6, FANCL, TIAM1, PABPC1L, WNT16, GPR141, FHIT, FANCB, XKR9, INPP4B, PSMA6, PGRMC1, MYL2, TTI2, CYB5B, UBE3C, SEPTIN11, ITGB3, LRR1, CSF1, E2F2, ZNF584, RAD52, SCAF11, ZNF621, NDEL1, TNPO3, MSGN1, MTREX, ZFHX3, HDLBP, SYNJ2, CDK6, TMEM169, CXCL8, PAAF1, FNIP2, LAMC2, PMFBP1, SOCS6, ZFAT, UBAP2, CENPF, IL16, BUD31, GAP43, ST3GAL1, ACBD3, TBC1D4, VPS26C, KHDRBS3, NPHS2, BLZF1, TOB2, STXBP5L, MAGEB17, MRPS18A, ZNF441, SLF2, WTAP, DDX10, ITPR3, RFX2, TRIL, LRRC10B, MSC, MYLIP, SOCS1, ATOSB, SEL1L3, CPO, CREBL2, SEC63, CHKA, LRBA, DYNC1I1, DNASE2B, OPN5, PLPP4, LRRC4B, ABL1, FAM13B, REV3L, TGFBR2, SLC26A8, SLC22A13, TOP2B, RBM47, LEMD2, RAP1A, CLASP1, FAM3D, FAR2, GCH1, AKR1E2, CCDC112, EDC4, CASP9, RPRD2, ANXA1, ASPSCR1, DNASE1L3, DNAH9, TMEM132B, PACC1, SPATA13, ARHGEF7, ID3, QDPR, SLC16A9, APPL1, GTF2E1, PLOD2, FCRL3, EML4, TOP3B, PSKH2, RGS10, LHFPL2, SBSPON, MEIS2, SYT17, HELB, WIPI1, PCNX4, PDE11A, MKLN1, RHBDD2, AKAP12, STARD13, SEMA5B, B4GALT3, ATP6V0A1, MOSPD1, WFDC1, NEFL, LDHAL6B, ARF4, ADCY7, SRCIN1, DSP, NANOS1, PRG4, SORBS2, C9orf85, REEP3, NCOA6, RB1CC1, MCMBP, PYGL, TMOD1, COP1, SERP2, ADK, TMEM87B, DLG5, LMOD3, DERA, AGRP, KPNA4, SYTL2, PLCD4, ARSI, LRRFIP1, SERPINB6, HYCC2, CRB1, HTR7, UBE2O, DCUN1D4, P4HTM, LIMCH1, OTOGL, XPO6, MTHFD1, ARHGAP12, MELK, GADD45A, UBL7, CTH, UACA, TATDN2, CRB2, EPAS1, COX11, NIPAL3, SLC25A19, ATG16L2, SNRNP25, FAM107B, RGS21, CCSER2, HNRNPH2, FRY, DDR1, CA8, BMPR1B, PRICKLE2, TCF7L1, BHMT, STAT1, PFN2, MCOLN2, GRM1, MARVELD1, NRBF2, ETV5, KCNS1, HMCN1, HES6, RNF43, DPY19L4, FKBP9, P2RX3, BRCA1, NEUROG2, NDST4, AGAP1, SKIL, SLC16A10, PDGFRL, PHTF1, NCEH1, UXS1, DYNC2H1, SORCS1

Column: 41467_2021_25326_MOESM11_ESM.xlsx-ChIP_seq_gained_RNA_seq_UP-Overlay_of_gained_-15_10_kb_H3K27ac_peaks_and_upregulated_in_RNA_seq_in_siSALL4
Caption: in general. Since HDACs catalyze deacetylation of histones and, consequently, transcriptional repression of target genes5**8**  Supplementary Data 8
Genes (257): DISC1, MAMDC2, INSIG1, GNG12, FTL, F2R, JOSD1, FLT1, WSB2, L1CAM, DKK1, ODAPH, ATG5, VXN, ST13, TAB3, TMEM14C, PTAR1, RNF2, ECI2, NRBF2, ARL4C, CFL1, LTBP2, SEH1L, RBM24, NBPF1, SAMD8, ANGPTL4, EPB41L2, PSMC3, SYDE1, DOCK5, NGFR, TARBP1, TPM3, ADAMTS17, ALDH7A1, CCNY, B3GALT2, ARID5B, FGF1, LMO7, PARD3B, SEMA3A, DDAH1, COL13A1, EPHA2, NES, UBE3C, IL31RA, TNC, TMEM64, TSC22D1, IGF2BP2, BCL2L1, SNAPC1, RNPEP, DENND1B, UAP1, CAP2, NF2, CEP170, NMNAT2, ATP2B4, GJA5, MTHFD2, CDC42BPA, EIF3F, C12orf75, MARCKS, BIVM-ERCC5, LOXL2, P3H2, ANXA2, LASP1, KLHL21, ZNF485, RGS2, XPOT, SLC35A3, FAM186B, NTM, SEC14L1, MID1, CUBN, ATP13A3, UACA, DPYD, SMAD3, STC2, CPPED1, CCDC9B, RRP15, COIL, MEIOB, FAM217B, ADRB2, CPEB3, LEPROT, KCTD9, NIPA1, FAM167A, ANKRD46, KRT81, GOPC, MMP15, ALDH1A3, NLRP10, HDAC9, JMY, LHX4, PBX3, BNIP3L, TAF2, ANXA1, LACTB, ANKRD10, AXL, DENND2A, GALNT12, TMEM43, SEMA4A, FJX1, PICALM, CLIP1, B4GALT6, PDGFC, PXN, GJC1, LYPD5, TFPI, TMX1, SMURF2, SNX24, EIF2AK4, SLC8A1, TMEM40, ANKRD28, LARP4, DNAJC6, BDNF, TUFT1, SNAP23, MICAL3, TRIM8, PPIF, QSOX1, RBMS2, TAGLN2, DGKH, ELK3, UTP25, IRS1, NKIRAS2, COTL1, MAN2A1, FN1, PLAUR, CDC14B, RBPJ, MAP3K14, TMX4, CMTM4, PRDX1, STK3, ZFTA, HMGA1, SERPINE1, WWC1, SH3RF2, ZFHX3, BSDC1, PTPRM, RTL3, CUL4A, BIRC2, SRXN1, CAVIN1, DTWD1, ELOVL6, BEND7, E2F3, SPOPL, CCN5, MSI2, NABP1, TMEM45A, ZBTB2, S100A10, ALCAM, CDC42EP3, ZMYND11, LIMA1, TUBA1C, WNK4, TMEM50A, MEAK7, PYGB, LRRC15, HOMER3, ARHGAP29, ZC3H12C, SKP2, EFHD2, SEMA3C, SNX29, MCAT, TPM1, EOGT, TP53INP1, SMG9, ERRFI1, ARF1, LAMC1, IWS1, PDGFA, PANX2, LYAR, SAV1, OXSR1, RABGEF1, RGMB, DEPP1, FHIP2A, LRP12, BCL7A, ASPH, FKBP1A, SLC35F5, ROCK2, FAT4, PKD2, CDK14, EIF3J, GTF2H5, PDLIM5, C10orf88, CADM4, CLCF1, YWHAQ, CAV2, CCDC47, TSC22D2, ITGA6, NTN4, IL12A, SLFN12, HERC4, KLF5, NFE2L3, FLRT3, VEGFC, SMURF1, CHST14, AHNAK, KIF13A

Column: 41467_2021_25326_MOESM11_ESM.xlsx-ChIP_seq_lost_RNA_seq_DOWN-Overlay_of_lost_-15_10_kb_H3K27ac_peaks_and_downregulated_in_RNA_seq_in_siSALL4
Caption: in general. Since HDACs catalyze deacetylation of histones and, consequently, transcriptional repression of target genes5**8**  Supplementary Data 8
Genes (135): RNFT2, TCF12, ORAI2, PRTG, PLA2G6, ARNT2, GDPD5, ACSL1, THEMIS2, C11orf96, NIPAL4, DYNLT1, C10orf90, BRCA1, TMT1A, EFNA1, ASB11, WDR17, ASB4, GLI2, TRIM2, SERPINA3, HCN1, PLA2G4A, DNAH9, UBAP1L, RAB38, KIF21B, TTYH2, CTSL, CAMK2A, HSDL2, CAPN3, LCP2, SELENON, FADS2, RGS16, UBE2L6, TTC39A, GCNT2, KAZALD1, LBR, STAT5B, SLC6A17, NCALD, LRRN4CL, HSD17B14, HOXC5, UBR3, STAT2, LAMA1, FRMD3, CLPB, PLSCR1, MMP2, FAM162A, BCAS3, ABR, SCCPDH, ARSI, MITF, ANXA7, TRAPPC9, NDE1, DSCC1, LGI3, SLC2A11, SLC19A2, PTPRU, P2RY6, IL16, LIMK2, WDR45B, MMACHC, GRAP2, SLC7A8, ACOT7, VAV3, MED9, PHF19, PLEKHH1, CRISPLD1, PPARGC1A, APBB1, TMEM60, CHKA, C1QTNF1, MOCOS, PIGM, TMEM268, BTN3A3, WFS1, RAB28, BACE2, LDLRAD4, PPP3CB, CARD14, TKTL1, AKAP12, HDLBP, AP1S2, PLCD4, GADL1, CD96, WHRN, WIPF1, ABCB6, GUCY1A2, PANK1, AHCYL1, SLC25A44, STRIP2, ID3, LRRC39, PEX11B, CD200, E2F2, ABCB8, TRIM62, PCYT1B, FYB1, SHMT1, BCL2A1, RHOV, SERPINE2, RGS1, SLC24A5, STXBP1, SFRP1, NHSL1, INTS4, MTUS1, ARHGEF3, SNCA, SH3BP5

Column: 41467_2021_25326_MOESM14_ESM.xlsx-Figure_4e-Figure_4e
Genes (18): MAP4K4, NGFR, CDH2, MLANA, MAPK8, SERPINE1, ADAM10, MITF, DCT, WNT5A, JUN, TRPM1, ETS1, AXL, PDGFC, ITGA6, FN1, SALL4

Column: 41467_2021_25326_MOESM14_ESM.xlsx-Supplementary_Fig_16c-Supplementary_Figure_16c
Genes (8): ETS1, SERPINE1, AXL, DCT, MLANA, JUN, FN1, MITF

Column: 41467_2021_25326_MOESM14_ESM.xlsx-Supplementary_Fig_19a-Supplementary_Figure_19a
Genes (9): JUN, AXL, FN1, SERPINE1, ETS1, WNT5A, ITGA6, PDGFC, NGFR
